Paper: PMC12527906
Source: Rummagene, which extracts columns of genes from supplementary tables. Genes are given as human symbols even where the study used another organism, and not in the table's order.

Column: 41435_2025_Article_349.nxml-Table_2-Sources_Pathways
Genes (11): AKT3, CFLAR, FADD, IKBKG, MAPK1, MAPK8, MLKL, RIPK1, RIPK3, TRADD, TRAF6

Column: 41435_2025_349_MOESM2_ESM.xlsx-Gene_and_Probe_Details-nCounter_Immune_Exhaustion_Panel_-_Gene_and_Probe_Details; 41435_2025_349_MOESM2_ESM.xlsx-Annotations-nCounter_Immune_Exhaustion_Panel_-_Annotations; 41435_2025_349_MOESM2_ESM.xlsx-Functional_Themes-nCounter_Immune_Exhaustion_Panel_-_Functional_Themes
Genes (732): ABCF1, ACACA, ACADL, ACADVL, ACAT2, ACSL3, ACSL4, ACSL6, ADH6, ADORA2A, ADORA2B, AHR, AIFM1, AK4, AKT1, AKT2, AKT3, ALDH1A1, ALDH1A3, ALDH1B1, ALDH3A1, ALDH3B2, ALDOA, ALDOB, ALOX5, ANAPC4, ANGPT1, APH1A, APOB, APOC3, AQP1, AQP7, ARG1, ASB4, ATF4, ATM, ATP6V1G3, ATP7A, ATR, B4GALT1, BAK1, BATF, BAX, BCL2, BCL2L1, BCL6, BID, BLK, BMP2, BPI, BRWD1, BST2, BTK, BTLA, BTRC, CACNB2, CACNB4, CALM1, CAMK2D, CARD11, CARD16, CASP3, CASP8, CASP9, CBL, CBLB, CCL13, CCL2, CCL20, CCL21, CCL22, CCL5, CCNA1, CCNB1, CCNB3, CCNC, CCNT1, CCNT2, CCR1, CCR2, CCR5, CCR7, CD101, CD14, CD160, CD163, CD180, CD19, CD200R1, CD209, CD22, CD226, CD244, CD27, CD274, CD276, CD28, CD33, CD38, CD3D, CD3E, CD3G, CD4, CD40, CD40LG, CD48, CD5, CD6, CD68, CD69, CD70, CD72, CD79B, CD80, CD84, CD86, CD8A, CD8B, CD96, CDC14B, CDC16, CDC20, CDC25A, CDC42, CDH1, CDKN1C, CDKN2C, CDY2A, CEACAM1, CEACAM3, CEBPB, CEBPD, CER1, CFLAR, CHEK1, CHRD, CHRDL1, CHUK, CIITA, CISH, CLCA1, CLCF1, CMKLR1, CNTF, CPA3, CPA4, CPT1C, CR2, CREB3L2, CREB5, CREBBP, CRLF1, CRLF2, CRTAM, CSF1, CSF1R, CSF2, CSF3, CSF3R, CTBP2, CTF1, CTLA4, CTSW, CUL1, CUL2, CXCL11, CXCL8, CXCL9, CXCR3, CXCR6, CYLD, CYP26A1, CYP26C1, CYP7A1, CYP8B1, DAPP1, DCN, DCTN6, DGKA, DGKZ, DHRS3, DIABLO, DLD, DLL3, DLL4, DNM1L, DNMT3A, DNMT3L, DRAP1, DTX4, DUSP1, DUSP9, DVL1, DYDC1, E2F1, E2F2, E2F5, ECHS1, EFNA1, EGF, EGFR, EHHADH, EIF4B, ELOVL2, ELOVL3, ELOVL4, ELOVL7, ENTPD1, ENTPD2, EOMES, EYA1, EYA4, FABP1, FABP4, FADD, FAS, FASLG, FBLL1, FBP2, FBXW4, FCAR, FCER1G, FCER2, FCGR2B, FCRL2, FCRL4, FGA, FGF10, FGF18, FGF19, FGF2, FGF22, FOS, FOXO1, FOXO3, FOXP3, FPR1, FUT4, FYN, FZD2, FZD7, G6PD, GADD45A, GAPDHS, GATA3, GATA6, GBP2, GBP3, GCKR, GDF6, GHR, GK, GLS, GLS2, GNG12, GNLY, GOT2, GRAP2, GRB10, GRB2, GREM2, GSK3B, GYS2, GZMA, GZMB, GZMH, GZMK, GZMM, HADHB, HAVCR2, HCST, HDAC7, HDAC9, HDC, HEY1, HEY2, HGF, HIPK1, HLA-DPA1, HLA-DPB1, HLA-DQA1, HLA-DQA2, HLA-DQB1, HLA-DQB2, HLA-DRA, HLA-E, HMGB1, HNF1A, HRAS, HSD11B1, ICAM1, ICOS, ICOSLG, ID2, IDO1, IDO2, IFIT1, IFIT3, IFNA5, IFNA6, IFNG, IFNK, IKZF1, IL10, IL10RA, IL10RB, IL11, IL11RA, IL12A, IL12B, IL12RB1, IL13, IL13RA1, IL15, IL16, IL17A, IL18, IL1A, IL1B, IL1R1, IL1R2, IL1RAPL1, IL1RN, IL2, IL21, IL21R, IL24, IL27RA, IL2RA, IL3, IL31, IL31RA, IL33R, IL36G, IL36R, IL4, IL5, IL6, IL6R, IL6ST, IL7, IL7R, IL9, IL9R, INPP5D, INPPL1, INS, IRAK3, IRAK4, IRF2, IRF4, IRF8, IRS1, ITCH, ITGA10, ITGA6, ITGAE, ITGAL, ITGAV, ITGAX, ITGB3, ITGB8, ITPR1, ITPR2, JAG1, JAK1, JAK2, JAK3, JARID2, JUN, JUNB, JUND, KCNK2, KDM3A, KIR3DL3, KLF2, KLRB1, KLRC1, KLRD1, KLRG1, KLRK1, KRAS, LAG3, LAIR1, LAMB4, LAMP1, LAMTOR3, LCK, LCP2, LDHA, LDHAL6A, LEF1, LEPR, LGALS9, LIF, LIFR, LILRA1, LILRA3, LILRA4, LILRB1, LILRB2, LILRB3, LILRB4, LPAR1, LPL, LRP6, LRRK2, LTBP1, LYN, MAGI2, MALT1, MAML3, MAP2K2, MAP3K13, MAP3K8, MAPK1, MAPK10, MAPK11, MAPK13, MAPK14, MAPK3, MAPK8, MAPK9, MBD3, MCL1, MCM5, MCM7, MIF, MMP14, MMP3, MMP9, MRAS, MS4A1, MS4A2, MS4A4A, MST1R, MX1, MX2, MYSM1, NAA50, NCF4, NCOR2, NCR1, NCR2, NCR3, NFAT5, NFATC1, NFATC2, NFATC3, NFATC4, NFE2L2, NFIL3, NFKB1, NFKB2, NFKBIA, NFKBIB, NFKBIE, NKG7, NOS2, NOTCH2, NPRL3, NR4A1, NRAS, NRDE2, NRL, NT5E, NTF3, NUP54, OAS1, OAS2, OAS3, OAT, OAZ1, ORC2, ORC4, OSM, OSMR, PBX1, PBX3, PCK1, PCTP, PDCD1, PDCD1LG2, PDGFD, PDGFRA, PDGFRB, PDHB, PDK4, PECAM1, PGK1, PGLYRP2, PGLYRP3, PHC3, PIAS1, PIAS2, PIK3AP1, PIK3CA, PIK3CB, PIK3CD, PIK3R1, PIK3R2, PIK3R3, PITX2, PKN2, PLCG1, PLCG2, PLSCR1, PML, PNOC, POLR2A, PPARG, PPARGC1A, PPIA, PPM1A, PPM1F, PPP1CB, PPP2CA, PPP2CB, PPP2R1A, PPP2R1B, PPP2R5A, PPP2R5B, PPP2R5C, PPP2R5E, PPP3CA, PPP3CC, PPP3R1, PPT1, PRDM1, PRDM16, PRF1, PRKAA1, PRKAA2, PRKAG3, PRKCB, PRKCZ, PRKDC, PRL, PSMA1, PSMA6, PSMB10, PSMB9, PSMC6, PSMD6, PSME2, PTAFR, PTGER4, PTGR1, PTGS2, PTK2B, PTPN11, PTPN18, PTPN2, PTPN22, PTPN6, PTPN7, PTPRC, PTPRJ, PTPRK, PTPRS, PVRIG, PYCR1, PYCR2, RAC1, RAG1, RARA, RARB, RASGRF1, RASGRP1, RASGRP3, RBL2, RBX1, RELA, RELN, RGS16, RGS2, RHEB, RICTOR, RIMKLA, ROCK1, RORA, RRAGC, RRAS, RSAD2, RXRG, S100A12, S1PR1, SCN2A, SCP2, SDHA, SEL1L, SELE, SELL, SEMA4D, SESN1, SESN2, SESN3, SF3B1, SFN, SFRP1, SFTPA1, SH2D1A, SHC4, SIGLEC1, SIGLEC5, SIGLEC6, SLAMF6, SLC2A12, SLC2A6, SLC7A5, SLC8A1, SMAD2, SMAD3, SMAD4, SMAD9, SMARCA4, SMC3, SNAI2, SOCS1, SOCS2, SOCS3, SOS1, SP100, SPAG9, SPIB, ST3GAL6, STAG2, STAT1, STAT3, STAT4, STAT5A, STAT5B, STC1, STC2, STIM1, STK11IP, SUMO1, SYK, TAB2, TAF6L, TAPBP, TAX1BP1, TBC1D10B, TBK1, TBL1XR1, TBP, TBX21, TCF7, TCL1A, TDRD1, TELO2, TERT, TGFB1, TGFB2, TICAM1, TIGIT, TIMP1, TLE4, TLR1, TLR10, TLR2, TLR7, TMED2, TNF, TNFAIP3, TNFRSF10A, TNFRSF14, TNFRSF17, TNFRSF18, TNFRSF1A, TNFRSF1B, TNFRSF4, TNFRSF9, TNFSF10, TNFSF18, TNFSF4, TNFSF9, TOX, TOX2, TOX3, TOX4, TPP2, TRAF2, TRAT1, TREM2, TRIM2, TRIM29, TRIM33, TRIM35, TRIM36, TRIM46, TRIM48, TRIM9, TRPC1, TRPC6, TRPM7, TSLP, TTK, TUSC2, TWIST1, TYK2, TYROBP, UBB, UBE2D1, UBE2I, UCP1, UHRF1, ULBP2, ULBP3, USP15, VAV2, VAV3, VCAM1, VDAC1, VEGFA, VSIR, VTCN1, WNT11, WNT2, WNT3, WNT3A, WNT4, WNT6, XAF1, XIAP, YES1, YWHAZ, YY1, ZAP70, ZBTB16, ZFP36L2, ZNF683

Column: 41435_2025_349_MOESM3_ESM.xlsx-Sheet1-List_of_differentially_expressed_genes_in_the_PBMCs_of_children_with_ASD_vs_control_group
Genes (45): AK4, ASB4, BCL2, BCL2L1, BPI, CAMK2D, CARD11, CASP8, CCL22, CCL5, CCNB3, CD180, CIITA, CREBBP, CUL2, DIABLO, FAS, GBP3, IL6, INPP5D, ITCH, ITGA10, ITGAV, JAK3, LAG3, MAP3K8, NFATC2, NFIL3, NFKB2, NFKBIE, PDGFRA, PIK3R3, PRDM1, PTPRK, RGS16, RORA, STAT4, TBK1, TELO2, TNFAIP3, TRIM29, USP15, YES1, ZBTB16, ZFP36L2

Column: 41435_2025_349_MOESM4_ESM.xlsx-Human_blood-Correlation_between_our_dataset_and_independent_studies_on_human_blood_samples_in_ASD; 41435_2025_349_MOESM4_ESM.xlsx-Human_blood-Unnamed_3; 41435_2025_349_MOESM4_ESM.xlsx-Common_genes-Common_genes_between_our_dataset_and_human_blood
Genes (18): CAMK2D, CARD11, CASP8, CCL5, CIITA, CREBBP, CYP4A11, FAS, INPP5D, ITCH, JAK3, NFATC2, NFKB2, PIK3R3, RORA, TRIM29, ZBTB16, ZFP36L2

Column: 41435_2025_349_MOESM4_ESM.xlsx-Human_brain-Correlation_between_our_dataset_and_independent_studies_on_human_brain_tissues_in_ASD; 41435_2025_349_MOESM4_ESM.xlsx-Human_brain-Unnamed_3; 41435_2025_349_MOESM4_ESM.xlsx-Common_genes-Common_genes_between_our_dataset_and_human_brain
Genes (21): ASB4, BCL2, CAMK2D, CASP8, CCL22, CCNB3, CREBBP, DIABLO, IL6, ITCH, JAK3, PDGFRA, PTPRK, RORA, SLC2A14, STAT4, TBK1, TELO2, TRIM29, ZBTB16, ZFP36L2

Column: 41435_2025_349_MOESM4_ESM.xlsx-Mouse_brain-Correlation_between_our_dataset_and_independent_studies_on_mouse_brain_tissues_in_ASD; 41435_2025_349_MOESM4_ESM.xlsx-Mouse_brain-Unnamed_3; 41435_2025_349_MOESM4_ESM.xlsx-Common_genes-Common_genes_between_our_dataset_and_mouse_brain
Genes (28): AK4, ASB4, BCL2, BCL2L1, CAMK2D, CCL5, CD180, CIITA, CREBBP, CUL2, DIABLO, FAS, INPP5D, ITGA10, ITGAV, NFATC2, NFKBIE, PDGFRA, PIK3R3, PTPRK, RGS16, RORA, SLC2A3, TELO2, TNFAIP3, TRIM29, USP15, ZBTB16

Column: 41435_2025_349_MOESM4_ESM.xlsx-Common_genes-Common_genes_across_all_studies
Genes (41): AK4, ASB4, BCL2, BCL2L1, CAMK2D, CARD11, CASP8, CCL22, CCL5, CCNB3, CD180, CIITA, CREBBP, CUL2, CYP4A11, DIABLO, FAS, IL6, INPP5D, ITCH, ITGA10, ITGAV, JAK3, NFATC2, NFKB2, NFKBIE, PDGFRA, PIK3R3, PTPRK, RGS16, RORA, SLC2A14, SLC2A3, STAT4, TBK1, TELO2, TNFAIP3, TRIM29, USP15, ZBTB16, ZFP36L2
